Paper: PMC3685530
Source: Rummagene, which extracts columns of genes from supplementary tables. Genes are given as human symbols even where the study used another organism, and not in the table's order.

Column: 1742-4933-10-21.nxml--Unnamed_0
Caption: factors also showed similar values when the elderly was compared to young subjects (Table **3**)  Chemokines and growth factors profileControl n=36EGFFGF2FITL3FRAKTALINEGCSFGMCSFGROMCP-1MCP-3MDCMIP-1VEGF
Genes (7): CCL2, CCL7, CSF2, CSF3, EGF, FGF2, VEGFA
